Paper: PMC8476872
Gene lists read by software from the paper's tables and supplementary files (Rummagene). Names were converted to human gene symbols, whatever the organism studied; row order is not kept.

Column: fcell-09-702974.nxml--Gene
Caption: MT-ND3MT-ATP6IGF1REGFRRBBP5KDM6APPM1DHMOX1ATF3B-ACTINGAPDH
Genes (10): ATF3 EGFR GAPDH HMOX1 IGF1R KDM6A MT-ATP6 MT-ND3 PPM1D RBBP5
